Paper: PMC5028883 (part 2 of 2)
Source: Rummagene, which extracts columns of genes from supplementary tables. Genes are given as human symbols even where the study used another organism, and not in the table's order.

Column: srep33666-s15.xls-S14-Unnamed_2
Caption: Supplementary Table S14
Genes (1022): ABCA13, ABCA8, ABTB3, ACKR3, ACO1, ACOX1, ACTA2, ACTR3, ADAM12, ADAM19, ADAM33, ADAMTS18, ADAMTS2, ADAMTS3, ADCY7, ADD3, ADGRG2, ADRA2A, AFF3, AFG2B, AGBL2, AGO1, AHNAK, AHNAK2, AKAP9, AKR1C3, AKR7A2, AKT3, ALDH18A1, ALDH1A1, ALDH1A3, ALDH3A1, ALDH3A2, ALG14, ALPL, AMPH, ANGPT1, ANGPTL2, ANK1, ANKEF1, ANKRD13D, ANKRD44, ANKS6, ANO1, ANTXR1, AP2A1, AP2A2, APBB1, APCDD1, API5, APLP2, AQP3, AQR, ARG2, ARHGAP32, ARHGAP42, ARHGEF10, ARHGEF26, ARIH1, ARL6IP5, ARMH4, ARPIN, ARRB1, ARSB, ARSD, ART4, ASB14, ASB9, ASPH, ASPN, ATAD3B, ATF7IP, ATG3, ATL3, ATOH8, ATP11A, ATP2A2, ATP6V1D, ATP8B2, ATP9A, ATRN, ATXN1, AURKAIP1, AXIN2, B3GALT2, B3GLCT, BACE1, BBS9, BEND4, BGN, BHMT2, BLTP1, BLVRA, BMP1, BOC, BST1, BTBD7, BTF3L4, BTN3A1, C11orf87, C17orf67, C18orf54, C19orf12, C1QTNF1, C1QTNF2, C1orf116, C1orf198, C2, C2orf68, C3, C3AR1, C3orf38, C3orf70, C5orf15, CA12, CA5B, CACNA1C, CADPS2, CALD1, CALU, CAMK1D, CAMK2G, CAMK4, CAND2, CAPN11, CARHSP1, CARNMT1, CASTOR2, CATSPERT, CAVIN1, CBLN2, CBX5, CCBE1, CCDC13, CCDC134, CCDC170, CCDC171, CCDC182, CCDC80, CCDC88A, CCM2L, CCN2, CCN4, CCNF, CD109, CD14, CD47, CD59, CD74, CD9, CD99L2, CDC14B, CDC16, CDC25C, CDC42BPA, CDC50A, CDH11, CDH6, CDK13, CDK6, CELF2, CELF6, CEMIP, CENPI, CEP290, CEP89, CERCAM, CERK, CFAP221, CFAP410, CHL1, CHN1, CHRDL1, CHST12, CHST13, CHSY3, CKAP2, CLCA2, CLN8, CLU, CMKLR1, CNKSR3, CNN1, CNOT3, CNPY4, CNTN1, CNTN3, CNTNAP1, CNTNAP2, COA1, COL11A1, COL12A1, COL14A1, COL15A1, COL16A1, COL18A1, COL1A1, COL1A2, COL27A1, COL3A1, COL4A1, COL4A2, COL4A5, COL5A1, COL5A2, COL6A1, COL6A5, COL8A1, COL8A2, COLGALT1, CORIN, CPD, CPQ, CPXM2, CRABP2, CREB3L1, CRELD2, CRIPT, CRISPLD1, CRISPLD2, CROT, CRTAP, CRYAB, CSPG4, CTDSPL, CTHRC1, CTNNB1, CXCL12, CXCL6, CXXC5, CYB561, CYB5R3, CYBRD1, CYCS, CYP26B1, CYRIA, CYSLTR1, CYTH3, CYTL1, DAB1, DACH1, DAG1, DAPK1, DAPK2, DCHS1, DCN, DDA1, DDX17, DENND2A, DERL3, DHCR24, DICER1, DIO2, DIP2C, DIPK1A, DIXDC1, DMPK, DNAI3, DNAJC10, DNAJC21, DNASE1L1, DOK6, DPT, DPYSL2, DPYSL3, DUOXA1, DUSP19, DYNC1LI2, DYNLL2, DYNLT5, E2F8, EDEM3, EDIL3, EEF1A1, EEPD1, EFCAB11, EFCAB13, EFCAB14, EFEMP1, EFEMP2, EFNA4, EFNB2, EGFL6, EGFR, EHBP1, EHD2, EHMT1, EIF4E3, EIF4EBP2, ELL3, ELMO3, ELN, ELOVL2, EME2, EMILIN3, ENAH, ENPP2, ENTPD1, EOMES, EPHA3, EPHB4, EPHB6, ERBB2, ERG, ESYT2, EXO5, EXPH5, EYA1, F2R, FAM114A1, FAM117B, FAM124A, FAM13C, FAM168A, FAM171A1, FAM181B, FAM193B, FAM3A, FANCC, FARP1, FAT1, FBLN1, FBLN2, FBLN5, FBN1, FBN2, FBXO38, FBXO7, FGF7, FGFR1, FGL2, FHL1, FKBP14, FKBP7, FKBP9, FLNA, FLT1, FMOD, FNBP1L, FNDC1, FOXA1, FOXN3, FRRS1L, FRZB, FSCN1, FSTL1, FUNDC2, GABRA2, GAL3ST4, GALNT10, GALNT15, GALNT16, GALNT2, GALNT5, GAS1, GASK1B, GBP2, GCAT, GCN1, GCNT1, GDF5, GFRA1, GGA2, GGCX, GHRL, GLG1, GLI3, GLS, GLT8D2, GMDS, GNL1, GNRH1, GOLGA3, GOLIM4, GPATCH2L, GPC1, GPC3, GPC5, GPC6, GPR161, GPR180, GPSM2, GPX8, GREM2, GRIA3, GRIK3, GRK4, GSK3B, GSN, GSPT1, GSTA4, GTF2A1L, GUCY1A1, GUCY1B1, GXYLT1, GXYLT2, GYG2, GYS2, HACD3, HACD4, HAPLN1, HASPIN, HBP1, HDLBP, HEPH, HES7, HGF, HGSNAT, HMCN1, HMG20B, HMGB3, HNF4A, HNRNPA0, HNRNPDL, HOGA1, HOXB3, HSD11B1, HSD17B6, HSDL2, HSPA12A, HSPA2, HSPB3, HSPG2, HTRA1, HTRA3, HTT, IAH1, ID2, IDH2, IFNA10, IFT43, IGF1R, IGFBP5, IGFBP7, IKZF1, IL11RA, IL36A, ING4, INPP5F, INSYN1, IRAG1, ISLR, ISM1, ITFG1, ITGA11, ITGA4, ITGA8, ITGAV, ITGB5, ITGB8, ITGBL1, ITM2C, ITPK1, ITPR2, JADE1, JAM2, JAM3, JAZF1, JPT1, KCNB1, KCND3, KCNIP2, KCNJ6, KCNMA1, KCNS2, KCTD10, KDELR2, KDELR3, KDM4B, KIAA1549, KIF23, KIF6, KIFC1, KIN, KIT, KLHL13, KLHL8, KMT2A, KMT2C, KMT2D, KPNA1, KREMEN1, KRT19, KRT2, LAMA2, LAMB1, LAMP5, LBH, LEPR, LGR5, LIFR, LIG3, LIMA1, LIMS2, LIN7A, LMAN1, LMNA, LMO4, LMOD1, LNPK, LOX, LOXL1, LPAR4, LPP, LRATD1, LRIG3, LRP1, LRP3, LRP5, LRP6, LRPAP1, LRRC15, LRRC17, LRRC27, LRRC73, LRRFIP1, LRRFIP2, LRRTM2, LSAMP, LTBP1, LTBP2, LTBP3, LTBP4, LUC7L3, LUM, LYNX1, LYPD6, MAGED2, MAGT1, MAN1A1, MAN1A2, MAN1C1, MAOA, MAP3K6, MAP3K8, MARCKSL1, MASP1, MATN3, MB, MBD1, MBOAT1, MBOAT7, MEF2A, METTL5, MEX3A, MFAP4, MFAP5, MGAT5, MID1, MINDY2, MMP14, MN1, MOGS, MOSPD3, MRC2, MS4A6A, MSI2, MTCL2, MTERF4, MTG1, MTURN, MXRA5, MYADM, MYH10, MYL6, MYL9, MYLK, MYORG, N4BP2L1, NAP1L5, NBL1, NCBP1, NDST4, NECAP2, NECTIN1, NEK2, NEO1, NEURL1B, NEUROG1, NF2, NFIA, NID1, NIPAL3, NIPSNAP3B, NLGN2, NLN, NOP16, NOS1AP, NPHP4, NPR3, NREP, NSG1, NT5DC2, NTN1, NUCB1, NUCKS1, NUDT10, NUDT3, NUMBL, NXPE3, OBSL1, ODF2L, OGN, OLFM1, OLFML2B, OLFML3, OLR1, OMD, OR1J4, OR2H1, OR5P2, ORMDL3, OS9, OSBPL1A, OTUB2, OXCT1, OXTR, P2RX7, P3H1, P3H2, P3H4, P4HA1, PADI2, PAK4, PALLD, PANX1, PAPPA, PAPSS2, PARD6G, PARP1, PARP3, PARPBP, PARVA, PARVB, PAX9, PBRM1, PBX1, PBXIP1, PC, PCBD2, PCDH18, PCDHB14, PCDHB7, PCED1B, PCNX4, PCOLCE, PCYOX1, PDE1A, PDE5A, PDGFD, PDGFRB, PDGFRL, PDIA4, PDK3, PDPN, PEG3, PEX14, PGAP6, PGK1, PGM2L1, PHKB, PHPT1, PIEZO2, PIGM, PIK3IP1, PIMREG, PKNOX1, PLA2R1, PLCE1, PLEC, PLPP3, PLXNA1, PLXNC1, PMEPA1, PMP22, PODN, POFUT3, POGLUT2, POGLUT3, POPDC1, POSTN, PP2D1, PPARD, PPARGC1B, PPDPF, PPIC, PPM1H, PPP2R3C, PRC1, PRCP, PRDM11, PRKAG2, PRRC1, PRSS12, PRSS23, PRSS35, PTGER3, PTGFRN, PTGIS, PTHLH, PTK2, PTK2B, PTPN11, PTPN18, PTPN21, PTPRD, PTPRO, PXDN, PYGB, QKI, QSOX1, RAB11FIP3, RAB22A, RAB3B, RAB3GAP2, RAB3IP, RAB9B, RAD1, RAD18, RALGAPA1, RALGPS2, RAMP1, RASSF2, RASSF5, RASSF9, RBBP4, RBFOX2, RBM43, RBMS2, RCAN3, RCN3, RECK, REV3L, RHEB, RHOB, RHOBTB1, RIMKLB, RMDN1, RNASE4, RNF141, RNF144A, RNF150, RNF175, RNF180, RNF216, ROBO2, ROCK2, ROR1, RPAIN, RPH3A, RPH3AL, RPS6KA1, RRBP1, RSKR, RTN2, RTTN, RUNX2, RYR2, S100A4, SACS, SAMD5, SBF2, SCARF1, SCD, SCEL, SCGB1D2, SCN2A, SDC2, SEC24A, SEL1L, SELENOP, SEMA4F, SEMA5A, SERPINF1, SERPINH1, SERTAD4, SESN3, SESTD1, SEZ6L2, SF3B1, SFRP4, SFXN3, SGCD, SGMS2, SGO2, SGSM1, SH3BP2, SH3D19, SH3GLB2, SH3PXD2A, SHANK2, SHISAL1, SHOX2, SHROOM2, SHROOM3, SIAE, SIVA1, SKP2, SLC17A2, SLC17A9, SLC1A2, SLC22A17, SLC23A3, SLC24A1, SLC24A3, SLC25A45, SLC28A1, SLC29A3, SLC2A10, SLC30A4, SLC38A4, SLC39A14, SLC39A7, SLC39A8, SLC40A1, SLC44A1, SLC4A8, SLC6A13, SLC8A1, SLC8B1, SLC9A9, SLIT3, SLITRK1, SLITRK4, SLITRK6, SMAD9, SMARCA1, SMCO4, SMIM43, SNAP23, SNCAIP, SOBP, SOCS2, SOD3, SORT1, SOST, SOX4, SOX7, SPARC, SPATA6, SPATS2L, SPC24, SPCS2, SPCS3, SPICE1, SPOCK1, SPON1, SPPL2A, SPPL2B, SPTAN1, SSBP2, SSH3, SSPN, SSR1, SSTR1, SSX2IP, ST8SIA1, STAU2, STK17B, STK38, STMP1, STON1, STRN, STS, STT3A, SUB1, SUGT1, SULF2, SULT1C4, SUMF1, SUPT3H, SVEP1, SYMPK, SYNCRIP, SYNE2, SYNJ2, SYNPO2, SYTL2, TACR1, TARS3, TBATA, TBC1D16, TBC1D25, TBC1D8B, TBL1XR1, TCEAL2, TCF3, TCF4, TENM2, TENT2, TEX11, TEX9, TFDP2, TGFBR2, THBS1, THBS2, THBS3, THEMIS, THRB, THSD4, THY1, TIMM50, TIMP2, TINAG, TJP2, TLCD3A, TM4SF20, TM7SF3, TM9SF3, TMED3, TMED4, TMEM107, TMEM108, TMEM119, TMEM161A, TMEM161B, TMEM168, TMEM176B, TMEM212, TMEM237, TMEM248, TMEM35A, TMEM47, TMEM86B, TMOD2, TMT1A, TMTC1, TMTC4, TNFRSF11B, TNFRSF19, TNFSF15, TNNC2, TNNI3K, TNRC6B, TNS3, TOR1AIP2, TOR1B, TOX, TOX4, TP53I11, TPCN1, TPD52L1, TPGS2, TPST2, TRAF3IP2, TRAF5, TRAPPC1, TRIB2, TRIL, TRIM13, TRO, TRPA1, TRPC3, TRPC6, TRPM6, TTC17, TTC38, TTL, TTLL10, TTYH3, TUB, TUBGCP3, UBTF, UGGT1, ULK4, UQCC5, USP13, USP34, USP46, VANGL1, VCAM1, VCAN, VGLL3, VIM, VIRMA, VOPP1, VPS29, VSTM4, VWA5A, WDR27, WDTC1, WEE1, WFDC1, WIZ, WNT16, WNT2, WNT2B, WNT5B, WRNIP1, XPO7, XXYLT1, XYLT1, YBEY, YIF1B, ZBED6, ZDHHC3, ZDHHC8, ZDHHC9, ZFAND5, ZFHX3, ZFP36L2, ZMAT3, ZNF24, ZNF275, ZNF335, ZNF358, ZNF431, ZNF469, ZNF584, ZNF618, ZNF639, ZNF652, ZNF654, ZNF709, ZNF738, ZNF780B, ZNF805, ZNF843, ZNF844, ZNF853, ZNRF1, ZXDC

Column: srep33666-s11.xls-S10-Unnamed_1
Caption: Supplementary Table S10
Genes (42): ADGRL4, AJAP1, C3, CDH18, CLDN1, CLMB, CXCL1, DPP4, EDNRB, EREG, F3, FAM110B, FRMD3, GFRA1, GPR63, GREB1L, ICAM1, IL32, MEGF6, MMP3, NEDD4L, NKX2-6, NR4A3, PITX2, PTGDS, PTGIR, RHBDF2, ROBO2, RSPO3, RSPO4, RXFP1, SFRP2, SHC3, SSTR1, ST6GALNAC3, STEAP4, THBS4, TNFAIP2, TNFRSF6B, TNS1, TP53I11, WNK4

Column: srep33666-s11.xls-S10-Unnamed_6
Caption: Supplementary Table S10
Genes (17): AIM2, CBLN2, CPNE4, DLX5, FAM162B, FOS, HAPLN1, HOMER2, KRT14, LAMP5, MEST, MME, PENK, RUNX2, SOX6, SYTL2, WNT16

Column: srep33666-s14.xls-S13-Unnamed_2
Caption: Supplementary Table S13
Genes (764): ABCA13, ABCA3, ABCA8, ABCB1, ABHD18, ABTB3, ACKR3, ACKR4, ACTR2, ACVR1C, ADAM12, ADAM19, ADAM23, ADAMTS18, ADAMTS2, ADAMTS3, ADAMTS6, ADAT3, ADCY7, ADGRG2, ADRA2A, AEBP2, AFF3, AFG2B, AGFG1, AGPAT4, AKAP19, AKAP9, ALDH1A1, ALDH1A3, ALS2, ANGPTL2, ANK1, ANKRD6, ANO1, APCDD1, API5, APOL3, AQP3, ARIH1, ARK2N, ARL15, ARMC10, ARMH4, ARPC3, ASIC1, ASPN, ASTN2, ATAD3B, ATF7IP2, ATL3, ATP11A, ATP2A2, ATP2B4, ATP6V0D2, ATP6V1D, ATP8B4, AXIN2, B3GALT2, B3GNT5, B4GALT6, BACH2, BCCIP, BCL11A, BEND4, BIVM, BLTP1, BLTP3B, BMP1, BMPR1B, BOC, BRD7, BTF3L4, BTN3A1, C11orf87, C17orf67, C19orf12, C1QTNF2, C1orf116, C20orf203, C3orf70, CAB39L, CACNA2D4, CACNB1, CACUL1, CADPS2, CALB1, CALD1, CAMK4, CAPN11, CAVIN4, CBLN2, CBX5, CCDC171, CCDC182, CCDC186, CCDC8, CCDC88A, CCN2, CCN4, CD44, CD83, CDC14B, CDC25C, CDC50B, CDHR2, CDK10, CDK13, CDK6, CDK8, CDK9, CDS1, CDT1, CEP128, CEP290, CEP350, CEP89, CERS6, CFAP157, CFAP410, CFAP91, CFB, CHL1, CIMAP1B, CIMAP1C, CLCNKB, CLK2, CLU, CMKLR1, CNIH4, CNKSR3, CNNM2, CNTN1, CNTN3, CNTNAP1, CNTNAP2, COA1, COL12A1, COL14A1, COL15A1, COL18A1, COL1A1, COL3A1, COL4A4, COL5A1, COL5A3, COL8A2, COLEC11, CPE, CPXM2, CRABP2, CREB3L1, CREBBP, CRISPLD1, CSRNP3, CTAGE1, CTDSPL, CTPS2, CTRL, CUL3, CXCL1, CXCL6, CYBB, CYP26B1, CYRIA, CYSLTR1, CYTH3, CYTL1, DAB1, DACH1, DAPK1, DCAF1, DCHS1, DCN, DCUN1D1, DDX17, DDX3X, DDX5, DERL3, DGKE, DGKI, DHRS2, DIO3, DLX5, DNAH5, DNAH7, DNAI3, DNAJC10, DNAJC18, DNAJC27, DPT, DSCC1, DST, DYNLT5, DZIP3, ECM2, EEPD1, EFCAB11, EFEMP1, EFHC2, EFNB2, EGFL6, EGFR, EHMT1, EIF1, EIF3M, EIF4E, EIF4E3, EIF4G3, ELAPOR2, ELFN1, ELL3, ELN, ELOVL2, EMC3, EMILIN3, ENTPD1, ENTPD3, EPAS1, EPB41L3, EPB41L4B, EPHA5, ERAP1, ERBB3, ERCC8, ERFE, ERG, ERI2, ETV4, ETV7, EXOSC3, EXPH5, EXT1, FADS2, FAM117A, FAM117B, FAM124A, FAM171B, FAM219A, FAM221A, FARP1, FARP2, FBLL1, FBN1, FBN2, FBXL20, FBXO7, FGD6, FGF18, FGF7, FGFR2, FGL2, FHOD3, FKBP11, FLG, FLT1, FMN2, FMNL2, FMO5, FMOD, FNDC1, FOXL1, FOXO1, FRMD4A, FRMD4B, FRRS1L, FRZB, FSCN1, FYRD1, GABRA2, GALNT1, GALNT12, GALNT16, GAS1, GASK1B, GDPD1, GDPGP1, GGA2, GHR, GHRL, GIT2, GLCE, GLI3, GLRA3, GNG2, GOLM1, GPALPP1, GPC3, GPR137C, GPR180, GPR27, GREM2, GRK3, GRK4, GTF2A1L, GUCY1A1, GUCY1B1, GULP1, HAPLN3, HAUS5, HGF, HIPK3, HLA-DPB1, HMCN1, HMX2, HNF4A, HNRNPDL, HNRNPUL1, HOMER1, HOOK3, HOXB3, HRH4, HSD11B1, HSD17B6, HSDL2, HSPA4L, HTN1, ID2, IFNA16, IGF1, IGFBP2, IL10, IL12RB2, IL21R, IL27RA, IL36A, ING3, INSIG2, INSR, IQCF1, IQGAP3, ISM1, ITGA11, ITGA4, ITGA6, ITGA8, ITGA9, JAG1, JAK2, JAM2, JAM3, JUND, KAT6B, KCNB1, KCND3, KCNK1, KCNMA1, KCNS2, KIAA1549L, KIF13A, KIT, KL, KLF2, KLHL3, KLHL6, KMT2A, KNL1, KPNA1, KRT19, KRT9, LAMA2, LAMP5, LASP1NB, LBH, LCAT, LCTL, LGALSL, LGR5, LIN7A, LIN9, LMAN1, LMBR1, LMCD1, LMNB2, LOX, LRATD1, LRP1, LRP3, LRP5, LRRC27, LRRC59, LRRFIP2, LRTM1, LSAMP, LSM11, LTB, LTBP4, LUC7L3, LYNX1, LYPD6B, LYST, MACROD2, MAGI1, MAMDC2, MAN1A1, MAN1C1, MAP10, MAP2K6, MAP7, MARCKSL1, MARVELD2, MASP1, MATN3, MATR3, MAZ, MBD1, MC4R, MEA1, MED8, MEF2A, MEGF10, MEOX2, MET, METTL6, MFAP4, MFAP5, MGAT5, MKI67, MMP10, MMP11, MMP12, MOV10L1, MOXD1, MSANTD1, MSI2, MTCL2, MTHFD2L, MUC1, MVD, MYEF2, MYO3A, MYRIP, NAALADL2, NANOS1, NAP1L5, NBL1, NCAM1, NCBP1, NCKIPSD, NDST4, NECAB2, NEDD9, NEK2, NEURL1, NEURL1B, NFE2L3, NFIA, NHS, NIPSNAP3B, NIT1, NKAPD1, NLE1, NLGN1, NOP16, NOS1AP, NOTCH1, NOX4, NPR3, NPTX2, NPTXR, NSD1, NSG1, NTN1, NTNG2, NUCB2, OBSL1, ODF2, ODF2L, OGN, OLFML1, OLFML2B, OLIG1, OLIG3, OMD, OR51I2, OR5P2, ORC1, OXTR, P2RX7, P3H4, PAPPA, PARP11, PARPBP, PAX9, PAXX, PBRM1, PCDH17, PCDH7, PCDHB3, PDE10A, PDE1A, PDE7A, PDGFD, PDGFRL, PDK3, PDPN, PECR, PEG3, PER3, PEX14, PGK1, PGM2L1, PHF3, PIAS2, PIK3R6, PIM1, PLA2R1, PLAT, PLCE1, PLCH1, PLPP3, PLSCR1, PLXDC2, PNMA2, PNMA8A, PODN, POGZ, POLE, POLR2J2, POSTN, POU3F1, PP2D1, PPARGC1B, PPFIBP1, PPHLN1, PPM1E, PRDM11, PRKAG2, PRKX, PROM2, PRR22, PRR5L, PTGER3, PTGIS, PTHLH, PTK2, PTK7, PTN, PTPN22, PTPN4, PTPRD, PURA, PUS7, QKI, QSOX1, QTGAL, RAB11FIP3, RAB38, RAB3GAP2, RALGAPA1, RAMP1, RASSF2, RASSF9, RBBP4, RBBP9, RBM38, RC3H1, RC3H2, RCAN1, RCC1, RECQL5, RFTN2, RGCC, RGS10, RGS16, RGS17, RHOB, RHOJ, RIMKLB, RNF115, RNF130, RNF138, RNF151, RNF180, ROBO2, ROCK2, ROPN1, ROR1, RPS29, RPS6KA1, RTL9, RTTN, RUFY3, RUNX1T1, SAMD14, SAMD15, SARM1, SATB2, SBF2, SCAF11, SCARA3, SCARF1, SCEL, SCGB1D2, SCN11A, SDC3, SEC16B, SELENOO, SEMA5A, SERBP1, SERTAD4, SESN3, SETBP1, SFRP4, SGCD, SGCG, SGMS2, SH3GLB2, SH3PXD2A, SHANK2, SHISA8, SHROOM2, SHROOM3, SIGLEC15, SLAIN2, SLC17A2, SLC17A9, SLC20A1, SLC22A1, SLC23A2, SLC24A3, SLC25A13, SLC25A37, SLC25A45, SLC26A2, SLC27A1, SLC2A13, SLC30A4, SLC35H1, SLC39A8, SLC44A1, SLC5A3, SLC8A1, SLCO3A1, SLCO4A1, SLITRK1, SLITRK4, SLITRK6, SLPI, SMCO4, SMIM10, SNTG1, SNX2, SOBP, SOD3, SORBS3, SORL1, SOST, SOX12, SP100, SPARC, SPART, SPICE1, SPON1, SPRY1, SRCAP, SSBP2, SSX2IP, ST6GALNAC6, ST8SIA1, ST8SIA4, STK17B, STXBP4, STXBP6, SULF2, SULT1C4, SYNCRIP, SYNJ2, SYT12, TAS2R14, TASOR2, TBATA, TBC1D32, TBC1D8B, TBL3, TCOF1, TCP11, TENM2, TENT5C, TEX11, TEX15, TFCP2, TFDP2, TGFB3, THBS2, THEMIS, THRB, TIAM1, TIFA, TLE3, TLR1, TM4SF1, TM4SF20, TMED8, TMEFF2, TMEM108, TMEM150C, TMEM176B, TMEM33, TMEM71, TMIE, TMLHE, TMPO, TNFAIP6, TNFRSF19, TNFSF15, TNFSF4, TNNI3K, TOB2, TP53I11, TPD52L1, TPGS2, TRERF1, TRIM24, TRIOBP, TRMT10A, TRO, TRPC6, TRPM6, TSPAN3, TTC38, TUBGCP3, TXNDC16, TXNL4A, UQCC5, USP10, VCAM1, VMA21, VPS13A, VSTM4, WDFY1, WDR27, WDTC1, WFDC2, WHRN, WIZ, WNT16, WNT2B, XPO7, XYLB, YBEY, YME1L1, ZAR1, ZBTB20, ZBTB44, ZFP36L2, ZMIZ2, ZMYND8, ZNF132, ZNF229, ZNF24, ZNF473, ZNF567, ZNF638, ZNF652, ZNF668, ZNF709, ZNF711, ZNF805, ZNF843, ZNF844, ZNF853, ZNF92, ZSCAN30
